Paper: PMC8890745
Source: Rummagene, which extracts columns of genes from supplementary tables. Genes are given as human symbols even where the study used another organism, and not in the table's order.

Column: fmolb-09-744901.nxml--Gene_symbol
Caption: in Figure 8. The detailed information of these 10 hub genes was presented in **Table 2**  Hub genes identified by protein-protein interaction (PPI) networkCENPAPLK1HIST2H2BECASC5CDC20UBE2CPTTG1RACGAP1HMMRHIST1H2BJ
Genes (10): CDC20, CENPA, H2BC11, H2BC21, HMMR, KNL1, PLK1, PTTG1, RACGAP1, UBE2C
